Paper: PMC9835377
Source: Rummagene, which extracts columns of genes from supplementary tables. Genes are given as human symbols even where the study used another organism, and not in the table's order.

Column: 12885_2022_Article_10385.nxml--Gene_Name
Caption: network analysis identified a densely connected module consisted of six genes (Fig. 4B, Table **3**)  Main upregulated genes associated with GRE in high-risk groupHighCD38KCNJ10KCNN3NRG3SELLSFRP2
Genes (6): CD38, SELL, KCNJ10, SFRP2, KCNN3, NRG3
